Source: Rummagene, which extracts columns of genes from supplementary tables. Genes are given as human symbols even where the study used another organism, and not in the table's order.

Genes (19): USE1 ENPP3 DIO3 C7 C4A C2 C9 ACKR2 MAB21L3 C12orf57 NDUFA2 CD80 PLEKHM1 C5 UBA7 C3 DIO2 CENPX C6
Column: Table_2.xlsx-Growth_Rates_and_MIC-Unnamed_0; Table_2.xlsx-Growth_Rates_and_MIC-Unnamed_15
Caption: higher (1.0µg/ml) than diploid-evolved MIC (0.4µg/ml), a pattern consistent with RCG values (Kruskal-Wallis, p<0.0001, **Table S2**)  Click here for additional data file

Genes (19): GPANK1 BAG6 ATP5PF F11 F3 F5 ARHGEF15 F7 MSH5 C6orf47 F2 WHR1 F10 ELSPBP1 F9 CLIC1 F12 F8 PRB3
Column: Table_2.xlsx-Growth_Rates_and_MIC-Unnamed_17; Table_2.xlsx-Growth_Rates_and_MIC-Unnamed_32
Caption: higher (1.0µg/ml) than diploid-evolved MIC (0.4µg/ml), a pattern consistent with RCG values (Kruskal-Wallis, p<0.0001, **Table S2**)  Click here for additional data file

Paper: PMC10512305
